Paper: PMC5578018
Source: Rummagene, which extracts columns of genes from supplementary tables. Genes are given as human symbols even where the study used another organism, and not in the table's order.

Column: ijms-18-01627.nxml--Genes_Protein
Caption: of MTs regulatory protein and gene alterations associated with lissencephaly has been reported in **Table 3**  MTs and MTs regulatory protein and gene alterations associated with lissencephalyLIS1Mutations on LIS1 gene cause alterations in neuronal migration, in MTs network organization and intracellular transportDCXDCX gene has been associated with lissencephaly and subcortical band heterotopiaTUBA1ATUBB2BRELN
Genes (5): DCX, TUBB2B, PAFAH1B1, RELN, TUBA1A
